Paper: PMC4761475
Source: Rummagene, which extracts columns of genes from supplementary tables. Genes are given as human symbols even where the study used another organism, and not in the table's order.

Column: v1.xml-Table_2-F-box_protein
Genes (12): FBXW8, FBXO11, FBXL20, FBXL5, FBXO25, FBXO31, FBXO4, FBXL7, FBXL2, FBXO45, FBXW4, FBXO10
